Paper: PMC6234678
Gene lists read by software from the paper's tables and supplementary files (Rummagene). Names were converted to human gene symbols, whatever the organism studied; row order is not kept.

Column: 12958_2018_Article_422.nxml--GROUP
Caption: and ovulation described by Jo and Curry and Ying and Meyer [42, 43]. First, 2**1**  Experimental groups and treatmentsG1G2G3G4G5G6G7G8G9
Genes (6): CLIC1, C6orf47, GPANK1, MSH5, PRB3, BAG6
